Source: Rummagene, which extracts columns of genes from supplementary tables. Genes are given as human symbols even where the study used another organism, and not in the table's order.

Genes (23): COXFA4, LRP5, ETS2, YKT6, NACC2, TSPEAR, SOD1, B2M, NPTX1, DHFR, RYR2, MX1, IFIT1, TUBA1B, PRDX2, SERPINF1, DYRK1A, HCST, NRGN, GART, NUAK1, GAPDH, SLC19A1
Column: 40246_2021_Article_325.nxml--Gene_symbol
Caption: Real-Time RT-PCR experiments were conducted to validate the T**2**  Genes selected for the comparison of trisomy 21 (T21) vs normal control (n) blood cell transcriptome maps with real-time RT-PCRB2MDHFRDYRK1AETS2GAPDHHCSTLRP5MX1NACC2NDUFA4NPTX1NRGNNUAK1PRDX2RYR2SERPINF1SOD1TUBA1BYKT6IFIT1SLC19A1TSPEARGART

Paper: PMC8088681
